Gene lists read by software from the paper's tables and supplementary files (Rummagene). Names were converted to human gene symbols, whatever the organism studied; row order is not kept.

Genes (26): ABCB9, ABO, APOE, ATP2A1, ATXN2, BAG6, BSN, BTN3A1, CELF1, CTTNBP2, ESR2, FADS1, FTO, GCKR, H1-4, HTT, LINC02210-CRHR1, LTBP4, MRPL33, RBM6, SALL1, SH2B3, SLC39A8, TLCD3B, TMEM258, USP4
Column: mmc1.docx-1-Gene

Paper: PMC9520189
